Paper: PMC4312473
Source: Rummagene, which extracts columns of genes from supplementary tables. Genes are given as human symbols even where the study used another organism, and not in the table's order.

Column: 12864_2014_1194_MOESM3_ESM.xls-DifGene_5vsS-Unnamed_3
Genes (317): CLDN10, CDCP2, DCK, IL17RA, ZP4, CD79A, CDKN2D, SPDEF, CCND2, MYOZ2, CFAP144, ADIPOQ, TRPC6, HAS1, LGALS1, PLCB4, GPR18, SHROOM4, LHX2, LECT2, RAB39A, PALB2, GIMAP8, TLR2, IL12B, ASB15, GP2, GIN1, NOX5, ASTN2, SUV39H1, MSANTD4, PTGER4, GPX2, GIMAP7, TYRP1, FBXO36, TLX3, P2RY1, E2F5, ANG, LITAF, OPN5, OC90, OR51F2, CRYAB, ZNF484, CYBB, GALR2, COL14A1, CLEC19A, RUNX2, S1PR5, CALHM5, TASL, C4B_2, SLC34A2, SLC35F4, USH1G, ZNF850, MRC1, ZNF91, CARD9, APOB, FPR1, EDA, DRD2, MFAP4, B4GALNT1, SFRP2, SPAM1, PTPN18, IRGC, RNF213, TTLL5, ALOX5AP, FAM13A, IGFBP6, FAM124A, GJD4, COL1A1, FUT9, TRIM47, CLDN6, ARB2A, ZFP2, TDRD6, NXPE3, KDELR3, TRIM25, TAAR6, MCM6, IHH, CFH, GLIS1, ASGR2, CASR, GTF2IRD2, PTGER1, TRPC7, CCR5, B3GLCT, KCNH7, IFIT1, DMBT1, RLBP1, CLEC4E, DLGAP4, MX1, NR6A1, DYNLT1, GIMAP4, LRRC10, MPZL2, C19orf12, C5AR1, CAMK1D, LYL1, TRIM16, KATNAL2, SERPINA1, CD44, OR6C75, SNED1, PLB1, SLC26A3, RTL1, SHOC1, CYP2C19, CAPN5, UST, PAX4, GPR132, C2orf80, OLFM4, MYO9B, HTR4, MMP25, RSAD2, NUDT16, ZDHHC11B, HTR1E, CLDN9, ZNF135, WFIKKN2, SYNGR1, CDKN2A, NPY1R, GPR142, RAB34, GREM2, DNAH9, BAIAP3, H4C6, STK31, OTOL1, VN1R1, H1-5, HECTD4, TLR1, ADGRE3, PYGO1, ARHGAP45, OR2A14, ANO8, C1QTNF1, GNA12, GALNT10, ZP3, CFAP74, SIX2, BMP10, CTSB, SLC22A5, MITF, SLC52A3, CCDC175, ONECUT2, ESR1, IFIT5, GORASP1, GABPB1, SLC22A7, LRTOMT, OR51L1, TBX5, KLF4, ITLN2, CSMD3, PRSS35, C1QA, EVX1, ENPP7, CYP4F3, SMTN, TLR8, FAM163B, RAP2A, FASLG, WEE1, YRDC, CCDC17, IL2RG, ZAP70, MMP20, CHADL, KCNE4, MR1, EPO, CLDN4, ZNF395, URGCP, NOS2, SIM2, ZC2HC1A, WAS, TEDC1, GTF3C1, RXRA, G6PC1, CCL21, HFE, LIN28A, TMPRSS4, EDN1, GBGT1, IRF4, MCOLN3, SLC39A5, B4GALT5, TMEM100, CHST8, PTGER2, H3C15, PRR16, PHOSPHO1, OR2A25, PRF1, C3, LCP1, C9, CUZD1, TTC16, OPN1LW, SLC2A6, PI15, TEC, H2AC1, CTSV, ADGRG1, CP, TTC21A, CD276, GPR4, ZNF675, GBP1, HS3ST3A1, MS4A8, CCDC169, AGR2, NLRC3, GREM1, HTR3C, NXF1, NPAS4, CRYBA1, RDH10, MC5R, GBP3, SVOP, C18orf63, LYG2, STAT1, CD163, ADGRF1, GRN, LRRC15, TAAR9, ANKLE2, GATA2, CYP2J2, CHST3, RAB38, GPR174, POU6F2, PTCHD3, VPS37B, FANCB, BCL3, CENPL, CD22, RBM45, ADAM8, TRIM27, DPYD, HTR1F, GM2A, DNAJA2, SPHK1, FNDC7, P2RY13, CCDC180, ACOD1, FAT1, MPV17L, TBC1D10C, FGF21, PIGR, ULK4, TBX6, EVA1A, ITLN1, HSPA1L, MLXIPL, NFATC2, IGF1, LTB4R

Column: 12864_2014_Article_1194.pdf-2-BLAST
Genes (22): PIM1, HSPA1L, H4C6, ADTRP, RNF182, FFAR3, BTG3, ATF3, CARTPT, INS, GDPGP1, CTSV, CXCR1, MMP13, PTRH1, TIMP2, FOSL2, CASP10, SGK1, FOSB, MMP9, HSPA8

Column: 12864_2014_Article_1194.pdf-3-Unnamed_0
Genes (19): CBLN4, CYP2J2, PIM1, GIMAP7, NXF1, TBX5, TCAP, IRGC, AQP8, TTLL5, OR7C1, ZFP2, G2E3, AADACL4, TASL, CYP2C19, CTSV, ZRANB3, POU3F3

Column: 12864_2014_1194_MOESM4_ESM.xls-DifGene_SvsC-Unnamed_3
Genes (246): PDE9A, GTF2IRD2, ADORA2A, CTRL, PEG10, RGS3, DNHD1, SNED1, SSTR2, CLEC4E, GIMAP8, TYR, HSF1, MLXIPL, CHRM5, ZNF678, ART4, CIMIP2C, H4C6, CNR2, OLFML1, ZNF675, HLA-DQB1, RSAD2, GIMAP7, LRTOMT, H2BC21, H3C15, SBK1, IL12RB2, DRC8, STAT1, MS4A8, TBX6, SELP, HTR6, HARBI1, NAMPT, OBI1, TRIM16, GTF2IRD2B, ABHD3, HGFAC, KCNE4, MITF, CFH, MSH4, ZNF658, LHCGR, RAB34, SHANK2, MRC1, NTSR1, ULK4, GPR143, H3C14, IGFBP6, AGBL1, OR10A6, CMPK2, TTC28, CCDC169, F2R, CASR, PLPP4, NIM1K, MC5R, SDHD, URGCP, GDF5, RMI2, CEBPE, DBNDD1, TTC21A, ATG16L2, GPR12, ITGAL, GALNT18, RPUSD2, CACNG1, NRTN, ZDHHC23, SLC38A11, CYP11A1, PAPPA, IL22RA2, POU1F1, RUNX2, TAPBPL, OR52N5, SLC22A5, IRGC, TOR1B, WNT16, MX1, SCN4A, HES3, OR4N2, CYP2J2, OR2M3, CCDC83, BTN1A1, GREM1, IL10RB, PIM3, SLC25A45, TAAR6, MCHR2, NMUR1, FPR3, EBF3, CTSV, CD22, IFIT1, ZNF180, CRYGB, HTR1F, TBX5, RTL1, CKLF, SLC22A13, PHKA1, IFIT5, PLSCR1, FAM124A, TRIM47, FUT9, POFUT3, TRIM35, BTN2A2, BTN2A1, NAGS, ZNF300, CMYA5, SCAF8, LHFPL5, DUSP26, EDN1, RLBP1, IRF2, NPFFR1, CHRM1, NEK1, SPIC, AGO3, PRKG1, P2RY10, ZNF135, P2RY1, HTR7, ZNF502, SLC2A9, P2RY12, ZNF227, FGF6, GREM2, NLRC3, PPP1R7, MORN5, CAPN2, PIM1, MACF1, TLR4, TRPC5, SNAPC1, HERC4, TMEM179B, GTF3A, MUC2, DMBT1, SOCS4, RNF213, FPR1, KCNJ4, NFATC2, TLX3, GOLGA7B, TRIM25, ANKRD52, B4GALT5, HRH3, CHRNB2, CHST3, GIN1, CACNG3, TAAR1, DRAP1, MFAP4, TLR1, ETV7, GPBAR1, TTLL5, OR6C75, MS4A12, NDUFA9, DCT, DYTN, UBC, PI15, DMRT2, CFAP61, PLBD1, TAAR9, EVA1C, LTB4R, MRTFB, MCM3, RDH10, NLRP12, FBLN7, KCNJ8, GJA8, RASIP1, CENPH, MYOZ2, RBBP6, LRRC10, CAMK1D, BEST1, RAB39A, MESP2, CXorf65, CACUL1, KCTD14, WNT8A, EOMES, SLC35F2, MS4A4A, CD79A, HLA-DRA, TOR1A, MMP13, OR4K15, RDH5, AFF1, VWA7, BTNL2, NME8, NXPE3, GP2, PRR5, DDO, GIMAP4, ARSI, KATNAL2, QRFPR

Column: 12864_2014_1194_MOESM2_ESM.xls-DifGene_500vsS-Unnamed_3
Genes (1514): SI, RUNDC3A, CIMIP2C, EHHADH, RPGR, SLC43A1, CCDC186, CFAP54, OTUD1, CENPE, MYOCD, HSPD1, S100A4, DUSP28, CRHBP, H4C6, EGLN2, KRI1, STYXL1, CHCHD10, MSLN, CFB, PFKFB3, H2AC21, TRIM16, SOCS1, SPRY4, PCDHA3, PACC1, PDHA1, WDHD1, FBLN7, AVPR2, BICDL1, SLC22A7, SH2D4B, CYB561D2, FABP9, TBX6, H2BC21, HS1BP3, TARS1, MYLK4, NODAL, FLNC, ART4, B4GALT5, EGFLAM, CDKN1C, HSPE1, SLC15A4, PPP4C, IMPG2, CYP2C8, KRT8, TRIM55, PFKFB1, DMBX1, TASL, CRB1, ZNF568, SLC25A22, SMTN, COL17A1, OTOL1, LIPG, SYNPO2, TBX19, LIPH, ETF1, CEBPE, HBZ, UCP2, GALNS, CCDC180, PLPPR4, TOP2A, ARHGEF19, NLRC3, CCN2, TSPAN10, GLIS1, SLC25A38, SBNO2, NECTIN3, PCYT2, MR1, CNGA1, NXPE3, HSPA4, SLC1A2, NTN1, INS, HTR5A, SPAM1, RGS1, CCR9, AARS1, CCL3L3, PRPF39, ABCF2, NOCT, EIF4A1, FMN2, TRPV6, ART5, FHIT, KCTD14, SIMC1, KCNE4, XPO1, CSRNP1, SHC2, SERPINA10, ZNF367, SERPINA1, ARL14, DNAJB5, TGFBR2, THBS1, ERI1, UGT2A1, PTGS2, CCDC18, SPATA17, SLC6A13, GAL, TRIM25, RAC1, ARRDC3, GABRA2, EPRS1, MAFK, GRIK5, TNFAIP1, RPAP2, NMNAT1, A2ML1, PMM1, SP100, RGS4, SEZ6L, XCR1, FAAH2, PRKCQ, FBXO30, GNB1L, PNPLA4, EVA1C, IL33R, F10, PDSS2, YME1L1, SYNPO2L, FAM117A, KCNK5, ABCA4, TCAP, STAM, ZNF234, GLS2, MFAP4, THBS2, ASAH1, ZP3, CLN5, HECTD4, TRIOBP, ME3, FBXO32, CRISPLD1, SLC6A18, INPP5K, CDH4, BZW1, QRFPR, EXOC5, HSPG2, PCDHAC2, CXCR4, AMDHD1, MEOX2, RAVER1, DTL, GPR55, SLC16A12, GCH1, CCN6, SQSTM1, THBS3, MLPH, CYBB, SSB, TNFRSF10B, EGR1, HYAL2, RANGAP1, TCF7, CPNE4, SLC24A5, AHSA1, TPRX1, CYP21A2, ENPP2, CSGALNACT1, VMA12, SLC2A1, PTGES3L, HS6ST3, MCL1, ABRA, TYRP1, BMP1, CAMSAP1, SNAPC5, TXNL1, HSPA9, FETUB, AMY2A, HTRA2, MX1, TBC1D2, CHRND, AANAT, SLC22A31, SLC35G1, HS3ST3A1, DNAJA1, ZFAND5, ADAMTS7, CPT1A, MATCAP1, LAMP3, XBP1, CASR, ATF3, TFAP2E, AQP10, ABCC1, TK1, CCDC17, CDH15, MATN3, NARS1, PSMB3, FIGN, BDKRB2, STAT1, TTC7A, TNIP1, ADRA1B, ZRANB3, CRYBG2, CLN8, MOXD1, LRRK1, GH1, DDX5, SLC20A1, EVX1, MTHFD2, TMPRSS13, SLC9A5, FGF6, ALG2, HGH1, SOBP, SRPX2, POLR1F, CLDN4, ST3GAL2, ZNF106, MYC, ARL8B, GART, IFIT5, LRRC47, DUSP26, CISH, TRIM35, SLC7A3, MMP15, NEFH, ARL4A, DRC8, POGLUT2, LAMC2, SRR, ODC1, CEP120, HPX, CLSTN2, PPAN-P2RY11, ZNF395, CCDC88A, CYP46A1, RDH12, MAPKAPK2, CNN2, RHO, CIB3, PPP1R9B, GRIK1, ARF5, MGAT2, ATP1B1, PTGS1, RAB6A, CLDN15, SYCN, PSME3, ZNF135, MACC1, PITPNA, PPEF2, TAAR6, BTN2A1, HTR2C, NPPC, TRIB1, NRG3, MUSTN1, CYB5A, GLUL, RNF182, IGFN1, CD22, WDR49, DUSP11, MAMDC4, WFIKKN2, CHST12, METTL21C, P2RY8, ADGRG4, ITGAL, LTA, ARL13B, ENTPD8, GBP1, RRH, GTF3A, AGO3, NDEL1, RGS2, JUND, RASGRF2, AP1S3, COL28A1, CALU, NYNRIN, TUBB4B, ZNF85, UNC45B, FBN2, SLC38A11, KLF9, HS3ST3B1, TNFRSF1A, MEGF9, MCUR1, SKOR1, RXFP1, AQP12B, PGBD4, RTL1, GTF2IRD2, EPCAM, CHP1, XDH, PLEKHN1, TSTD1, DCHS2, UBE2D4, ABCB11, SYCP2, RELN, SELENOO, OPN1SW, ULK4, ADGRL2, CTH, P2RX3, POLD2, SLCO2A1, GADD45B, SIL1, SLC45A2, MRC1, OTX2, ST6GALNAC6, HSPA5, LARS1, DPAGT1, CD79A, DYNC1LI2, COL6A2, SLC22A6, SNAI2, AHSG, ITPRIP, IRF2, LRRN4, BAX, SLC4A7, PI4K2A, POLR1C, KBTBD13, ADM2, TMEM237, UBE2D2, CFAP144, PHOSPHO1, CDH7, KERA, GBX1, CPO, RDH8, PIM2, IL12RB2, PDGFRL, CLDN11, HSPB1, MAPRE1, DCLK2, APCDD1, DESI1, ADGRD2, RIPPLY1, POLR1H, PHKG1, FAIM2, EPAS1, NEO1, OCIAD2, POLR3GL, CDH1, IGFBP1, STAR, ZBTB7A, ANKRD34C, CRYBB1, FUT9, SLC12A3, ARCN1, ODAD3, ZAP70, ADGRF5, ACP6, MS4A4A, GC, HLA-E, ARL15, SLC25A33, SETD1B, CTSB, ELOA, ETV7, USP2, COL9A1, SSC4D, MOB3C, VEZF1, MKNK2, RER1, BATF, TREH, P2RY14, C8B, OTOF, MIDN, NR5A2, BMP10, MTX3, TUBA1A, PACSIN3, CHDH, CNMD, SCG2, NHSL1, SLC26A3, FGF4, NPY1R, PEDS1, IRF4, LGMN, PCLAF, MCOLN3, ATP6V1C2, TM7SF2, AEN, CHCHD4, TIMM17A, BCL3, NKPD1, CHRFAM7A, RRS1, NBL1, UEVLD, NYAP2, NEIL3, DNTTIP2, PSMB9, NR1H4, UFC1, CDKN1A, TRABD, DRAM2, RABAC1, ALDH1L2, FGF5, HMCN2, CCND2, ING5, BCL7B, BBOX1, CHAF1B, CPTP, MYO7A, GGT5, PIH1D2, PTGES3, URB2, PANX2, CASP10, SNX19, SLC25A43, ASB18, EGLN3, SAXO4, SCML4, NOXO1, SORD, MAN2A2, SUPV3L1, SCX, SRPK3, TPX2, BDP1, HSD17B4, ADGRG3, NPAS4, TNFRSF9, EPHA10, MUC2, GASK1A, VIP, KDELR2, TMEM205, VAV3, MKNK1, ARAP1, RBP1, MAOA, ALG5, BCO2, FXYD6, BTNL2, POU3F3, CCNB1, ALPK2, PTGR1, F2RL1, OR7C1, PLA2G4A, TYR, PCDHGA10, STMN4, CALCB, ESRRG, TAFA1, ST20-MTHFS, WEE1, FASLG, F2R, SLC47A1, CNN3, ENPP1, CPLX3, CLDN5, GFER, ZNF180, PLCB2, TGOLN2, PDAP1, SNED1, CEBPD, SULT1A1, KCNK3, NR4A1, NOTCH2, PTGER4, HSPA1L, CTSL, ALKAL2, LOX, XKR8, CTPS1, TAPBPL, TTC28, LIMD1, EIF4E, SCARF2, ADGRL1, UPP1, PLK4, ARK2C, GM2A, ZNF778, GZMH, COL11A1, EOMES, AGTR2, DEPDC1B, TAAR1, SPG21, RAG2, PMPCB, GRWD1, RETREG1, ACSL4, HMCN1, RIOK3, RSPH9, VTN, TAAR9, ISCA1, SLC45A3, JUNB, GBA1, BOK, SLC14A2, C1QTNF1, TTN, GDPGP1, CALHM3, ARL5B, SCAMP5, HK2, TPH1, DRD3, OBI1, DHRS13, SLC1A7, CISD2, BTN2A2, SDC4, CES2, C8orf44-SGK3, PNPLA8, SALL1, CLDN6, VEGFA, KLHL41, GTPBP2, APOB, RNASEK, GPR183, MYOZ2, COL21A1, TNC, NXF1, MVK, EFCAB8, ARRDC2, PSAT1, SLC17A5, ANO2, RBBP6, FAS, SHANK2, WDPCP, GPN2, GNG13, KLF3, SLC16A6, CMYA5, PDK2, OR51L1, RECQL4, YARS1, APLNR, SELENBP1, ST3GAL1, GNL2, TENT5C, ADAMTS18, TSC22D3, OXER1, TIMP2, RASGEF1B, RHOA, MTCL2, SLC1A4, NFATC2, SLC39A1, DCT, CNTN1, CARTPT, GAA, TUBE1, THEMIS, IGSF3, AOX1, CXCL8, GPBAR1, ANKRD1, SGK1, C1QTNF6, TRMT13, ZNF71, XKR9, WNT3, COQ10B, PAPPA, EPHB2, PITPNB, IL13RA2, LPL, VARS1, SPTBN5, SLC22A23, KCNJ8, GSTP1, CLCN5, SIM2, C6orf58, SOCS3, HAGH, MFSD2A, TSPAN33, RAB34, TLR5, EPO, CTSD, S1PR5, NR4A3, ADORA1, PODN, SPINK2, RMI2, OGA, RPP40, RBP3, COL11A2, DNASE1, SLC5A9, FRMPD2, AADACL4, IGF1, EXOC3L2, TECTB, RAB32, HAS1, EPHX1, OGFR, SMPDL3A, RDH5, RALGDS, PRPH2, CD276, OR1M1, SLC41A1, APOA4, UGP2, PAMR1, SLC16A3, IRAK3, FAM13C, TRIB2, COL27A1, RDH10, C19orf12, ADIPOQ, ZDHHC3, NUDT5, SSTR1, SLC35D2, SPAG1, HSPB7, PDYN, POMC, GSG1L, CBLN4, PTRH1, CH25H, CHRM4, EFHB, A2M, F7, RGS5, YRDC, CACNA2D4, C1GALT1, EVA1A, ACOT7, HSPA13, NPB, PGPEP1, FOXG1, NMRK2, CCDC83, ASTL, CMKLR1, NCOA7, SEC13, KDELR3, ZBTB24, ANKRD13B, CNGB3, STOM, GRXCR2, LIN28A, CYCS, BEND4, MCHR2, BRF1, FGF21, HORMAD1, UBA1, RHCG, HOXD3, TNFSF10, RFX6, GPR34, KCNJ16, MUS81, WDR55, DCST2, HNRNPR, STIL, RAD21L1, UGT2B15, ANKRD28, PIM3, CCDC169, RGL1, FFAR2, HSD17B14, CD93, PLIN2, PGP, GADD45A, SPSB3, SMTNL2, CCR5, RCVRN, ADAMTSL3, MXRA5, STC2, ENDOD1, GIMAP7, LTBP4, TXNIP, XIRP2, LONP1, MCM5, RLBP1, ITGA2, MANBA, PGF, ARX, SEC24D, FOXC2, POR, MC4R, HSPH1, XRCC2, HGF, LAMA3, SH2D7, MICB, SMYD5, SURF6, CA4, TUBA1C, FOXJ1, TPBG, AKR1A1, SEC14L2, IGF2BP2, SRPX, ATP6V0A1, CLSPN, ADM, ABCB9, CHKA, CRELD2, MFN1, EIF2AK1, FOSB, PDE9A, SLC35F2, MAMDC2, ZNF782, PIM1, FKBP5, GPR141, MAFA, TSKU, CXorf65, HIGD1A, SLC25A45, DUOX1, TAT, OPN5, ACP5, PFKFB4, ITPKB, GPR26, MEGF6, TMEM41A, LBX1, KIF1B, TMEM41B, GCNT3, L3MBTL3, GNPNAT1, RBM28, CMPK2, ZNF675, ELN, FPR1, ADAMTS13, ASB4, DRAM1, MYBL1, SLC2A11, ABCF1, TACR1, TWIST2, PRSS12, ACSF2, DBNDD1, SPIN1, MPV17L2, SARDH, TNFRSF21, COL1A2, AQP4, DUSP1, GNA14, PMM2, CD63, IYD, PSMC1, GP2, ABHD12, GABBR2, IRAG1, PNP, AQP8, TDP1, RASSF2, CYP4F3, TRIM27, SP4, ABHD5, PRKCD, PKLR, RTN4RL2, SERPINE1, IGFBP6, DMBT1, MMP14, PNPLA2, SLC26A4, EIF4G2, NGFR, ANKRD24, NOXA1, ZPLD1, CLCA4, GIN1, PLPP4, SPDYA, UBC, FRS2, TMED5, ETNPPL, SEC22B, GGT1, TINAGL1, ENPP7, TDRD6, MAPKAPK3, LTB4R, CFAP57, RPUSD2, RRBP1, PROX1, ANXA1, FOSL2, LAMB4, TMEM238, HABP2, COL6A6, MBL2, PTTG1, IFRD1, SLC15A1, XPNPEP2, ADGRB1, F2RL2, DGKG, TEKTL1, LYVE1, CA5B, URGCP, PENK, MB21D2, ALG13, RAX, MAK16, DNAJB6, OR51F2, PLCXD3, OBSL1, CCR7, OSR2, HSD17B12, ZNF658, SCARB1, CLDN3, UCN3, H1-4, SP7, CRYAB, CASP7, PLAU, GIMAP4, PANX3, P2RY12, MSH3, RAB38, SNX10, IRF7, SLC7A9, AGT, GRAP, BAG3, OSBPL1A, NECTIN1, TNFAIP2, NPL, C9, POGZ, KCNK1, OTX1, OR1N1, MBD2, ZHX1, CYP2C19, SMOX, IL17REL, TSPAN12, FCGBP, OPN1MW, ALPK3, USP53, CLDN9, GJC1, DNAJA2, PTPRJ, GGH, CA2, SFXN5, PPP1R3C, FBLN2, ANKAR, C3, HEY2, A1CF, SH3GL2, C18orf21, PTER, SLC1A5, LINGO1, PHLDA2, GRPEL1, CLRN1, KLHL31, BTG3, MITF, PGLYRP1, CALCOCO2, FFAR3, ASB15, NXNL1, HFE, BDNF, DBX1, COL6A3, SMCR8, PTGES, ADCYAP1R1, SLC46A2, KRT5, CCL21, PLEKHB1, WARS1, SLC3A1, GYS2, ENTPD5, DCK, RPS6KB1, TNIP2, TDO2, ABCG2, FAM219A, G6PC1, RAB3C, YPEL2, HAX1, GCAT, MAF, FITM2, ADAM8, NPC1L1, FANCI, GABRP, ITM2C, FAM161A, GPCPD1, CSMD3, SLC26A2, DGAT1, ARG2, IAPP, PTAFR, DPYD, ZNF678, SLC38A6, RNASET2, HTR3A, COL14A1, C11orf96, PYGL, P2RY13, SLC24A1, SCD5, GFI1B, ACOT1, SELENOT, CALHM2, OR52N5, CXCR1, SESN2, CHAF1A, LYL1, CFAP61, CACNB4, SLC43A2, SLC19A3, STX19, ANO5, CDA, PLA2G4C, RAD51AP1, RPL7L1, CFAP263, MANF, SLC16A9, GSN, DUSP4, COL2A1, RLN3, PLPPR3, SCARB2, LOXL2, JUN, SLC25A15, ADTRP, PMEL, PCDHA8, ADORA2A, ARSI, FBXO16, PPM1L, HMGCR, SLC15A5, ASAH2, POLA1, CENPV, ADRA1A, RPF1, FBLN5, CPA1, IRGC, COG2, TBX5, TMPRSS4, CREB3L3, SLC2A9, NUS1, CIAPIN1, TLR8, ACSS1, COL4A6, WNT5A, ZC2HC1A, HIF1A, UNC5C, DUS4L, GUK1, FOXL2, TAPBP, GCLM, CELA2A, C1QL4, CHST3, CLDN10, FPR3, XIAP, CHTF18, ZP4, ADI1, PARM1, CP, IGFBP2, COIL, PLA2G7, THNSL2, MAFB, ABCC12, LHFPL6, PTP4A3, SLC22A13, SLC15A2, HSPA8, OSTN, TBC1D10C, TMEM250, OR4N2, FTSJ3, LIFR, MEF2A, CYP2D6, GNA15, PRL, NABP1, CACNG6, OR5K1, RASIP1, SOX17, SYNPR, ABCB10, SH2D3C, RTN2, RRAD, SLC26A5, ADAMTS8, NID1, PRG4, GALNT8, SLC6A8, TOPBP1, DUSP22, HSPB8, PYY, FSTL1, CCDC13, ANKDD1A, PIGR, CSTB, STARD10, TAC1, ROR1, TRIM39, SLC5A5, NLRP12, KNTC1, SLC39A8, CYP19A1, GSS, TLR2, IFI44, UBAP1L, ITLN1, MUC22, DNAJB1, HSP90AA1, SPON2, PCDH9, REN, COL4A5, CEBPB, NOC2L, PPP1R3G, ADAM28, GOSR2, OPTN, ASB14, NR1D1, PABPC1, FGF10, DNAJC21, VCAM1, SLC38A2, CYP2J2, KLHL40, KIFC1, PLBD1, LHX2, GPATCH4, XKR5, ZFP2, RBMS2, FGF11, CTNNA2, CEL, FTH1, CHAC1, KCNJ1, RFESD, CD74, PLEK2, MPZL2, NAPA, ARF1, PPP1R3A, SGSM3, FABP6, ZPR1, FGGY, RSPO2, UGT2A2, LITAF, FUT7, TEX264, UCKL1, OXNAD1, UNG, P2RY6, MYD88, CNTNAP2, VWDE, GPT2, MSX2, F9, CRLF1, GADD45G, DAPK3, RRAGC, IRF3, ZMYND12, EIF3J, MMP13, GOLGA7B, ACKR5, NFIL3, EGR2, DLGAP5, ALK, IL12B, LCT, TTR, MCM3, NR0B2, CLDN7, NME5, HHATL, ALAS2, ZNF502, TAGLN2, PI15, RERE, ACSM3, MGAM, VPS72, KARS1, CACNG3, CHMP4B, NFKBIA, GRK1, CYP3A4, ADAMTSL2, CHMP6, LRAT, VAC14, CADPS, POLR3K, ZNF91, STAT3, TTLL5, PRELID3B, CEBPG, BHLHE41, NT5C2, SPSB4, RAMP1, TRIM45, MPV17L, URAD, CFH, CHLSN, NCEH1, CARS1, DUSP5, ZAN, COL5A2, MID1, GTPBP1, TGM1, PCDHGA11, AGL, CASP8, FOS, RNH1, IER2, CRYGB, PODXL2, TUBB, MMP9, LCP1, ERO1A, RASGRP2, HSD17B3, SP5, RAP1GDS1, SULT2B1, SYNGR2, IVNS1ABP, CYP4V2, CTSV, DIMT1, PDGFRA, ESRRB, ASNS, LRIG2, NCAN, PDZK1, LAYN, LRRC24, EIF4EBP3, PKHD1L1, LRRC18, NDUFS8, GJA8, EDN1, H3C15, COL8A1, L1TD1, HSD17B1, TMEM100, RGS21, HSD11B2, CAVIN2, CYB561A3, NFE2L1, SMYD1, PPIP5K1, FADS2, OAZ2, CTSA, CTBS, CD44, COL1A1, CTNS, HELT, ZNF235, APOBEC2, TAFA5, MYH7, KCNN3, ZFTA, IMP4, FZD9, HAO2, WNT7B, C8A, IPO13, B3GALT2, PDE4D, NOAZFP, LECT2, MCM6, LMOD3, AGTR1, GBE1, TRIM47, SBK1, FOXO3, NDOR1, ERRFI1, CLEC11A, ARG1, IGSF10, TNFRSF18, SMC4, MUC17, PHYHIPL, IFIT1, TSG101, SLC27A2, CHMP5, F3, SLC25A25, NIPAL3, CHRNA7, CHCHD2, OSTM1, DNMT1, CYP7A1, DUSP8, GREM2, HTR4, CHRM3, HBEGF, ELOVL7, EIF4E2, ATF4, PEAR1, STXBP4
